Paper: PMC8744257 (part 2 of 2)
Source: Rummagene, which extracts columns of genes from supplementary tables. Genes are given as human symbols even where the study used another organism, and not in the table's order.

Column: 12915_2021_1213_MOESM2_ESM.xls-HCT116_CLUH_co-IP-Unnamed_35
Caption: co-immunoprecipitation (Co-IP) followed by liquid chromatography with tandem mass spectrometry (LC-MS/MS) in both human HCT**1**  Additional file 2:. Table S1. HCT116 Co-IP spectral count data
Genes (1207): SLC38A2, CCAR2, RPS28, CRLF1, FXR2, MT1E, CKB, TMX1, THOC2, RPL17, MUS81, H1-2, MARK2, LMNB1, UBE2V1, MDH2, API5, CDC37, MYO6, TUBB, DDX1, RPS25, ITGA3, XRCC6, ATP5PD, SEC13, GC, RPL30, APEH, BOLA2, RPN2, SRRM2, LUC7L3, MRPL11, EMC6, DUT, CORO1C, HNRNPA3, TUBB4A, DNAJA2, SCAMP3, PABPN1, DDX6, TAF6L, NIPSNAP2, HLA-A, TSLIG3A, PNN, XPNPEP3, MAT2A, NCBP1, RNPS1, ESYT2, HNRNPR, EIF4A3, TRIM28, SON, RPL29, SND1, ASNS, CAT, EPB41L4B, SLC25A24, CLPB, PLIN3, U2AF1, LSM3, CSNK1A1, CSTF1, HDAC1, DDAH2, CDC40, RABL6, BCAP31, PRDX4, RPL14, RALY, SERBP1, ATP5F1A, GATAD2A, TAF6, TIAM1, FIP1L1, DNAJC15, SRSF10, SCO2, EIF3K, RPN1, APOC3, ACTR3, ZYX, CWC25, YWHAZ, F5, RPS2, GCSH, PPP2CA, DSG4, S100A10, DHX30, PAICS, RAB11FIP1, LAMB3, PSMB7, GRWD1, IGFBP5, CLTC, RFC5, SHMT2, MFAP1, SF1, FXR1, HNRNPA2B1, RPL34, RAC1, YWHAG, TSFM, NUMA1, SNRPE, CAMSAP3, SART1, PHRF1, COX5A, RPL36AL, WWP2, MAGOHB, LRRC15, DCP1A, SPATS2, SF3B6, BCAS2, SNRPB, AP3S1, PNKD, RPL7, DDX10, PDE12, DDX56, FLNB, SRP14, TRNP1, SRP68, PRDX6, LSM12, RPL26, DHX9, GAPVD1, RPL11, NKAP, RPS18, LSM5, ZC3H13, PRSS3, FBXO2, EIF3M, PSAP, GMPS, TALDO1, RPS29, CAPZB, PDLIM7, PRMT1, RPS27L, CEP170, LTBP4, TRA2B, IGFBP2, VCAN, YTHDC1, GPATCH1, FLG2, STIP1, CDO1, HSPA9, MYL6, HRNR, EPRS1, CSTF3, HSP90B1, TUFM, FAM50A, DR1, PRPF6, CTU1, SRPX, TMED9, CNBP, TAGLN2, CPT1A, TUBB3, VTN, RPS24, RFC3, PKM, ARHGEF39, PHB2, ZNF384, ISY1, RPL18A, RPLP1, C19orf47, RACK1, GPHN, PRPF19, PSMG1, DYNLL2, ALB, CCT8, SLU7, DECR2, LDHA, FSCN1, KPNB1, KIF5B, RHOF, TUBB8, VIRMA, COPS3, DNAJC8, PPP2R1A, PFDN2, SYNCRIP, HSPA1A, RRS1, RALA, RPL5, U2AF2, DDX42, CIRSR, MRPL12, THSD4, PAM16, RPS10, GNB2, HSPA5, HDLBP, UQCRQ, MYO1E, RNH1, SAMD1, TPM1, COTL1, GPI, RPUSD3, CYRIB, TAF3, HBB, SRSF3, RAB1A, TKFC, HADHB, PUSL1, RPL36A, PRPF38B, PHF5A, CCT2, C1orf35, PCBP1, HSPA4, CLIC1, NDUFB11, ILF3, TRIOBP, SNRNP40, HNRNPA1, TAF7, ZCCHC17, PSMA2, ELOC, GOT2, SRP9, DDX41, PTGES3, RPL35, ATP1B3, PPIA, VASP, SRSF5, FARSB, ISOC1, RBFOX1, SLC25A11, SF3B4, SRSF4, RHOA, H4C1, YTHDF2, ZNF638, RRP12, YWHAH, OGT, XAB2, UTS2, PALLD, ATP2B1, SQSTM1, RAB5C, SSB, FAR1, G3BP2, PA2G4, GRPEL1, VAMP3, TCEA1, FAU, CRNKL1, LGALS3, XRCC5, MOGS, ATP1A1, TKT, ATIC, DDX3X, C1QTNF3, RSL1D1, CWF19L2, GNB1, CSNK1D, NPM3, ELOA, BAG3, TAF12, RALB, AARS1, NOB1, ILK, RBM7, RTKN, GDF15, BSG, HSP90AB1, RPS19, PKN2, TUBB2A, UHRF1, TRAP1, SEC61B, PURA, NPW, LGALS3BP, CALM1, DLD, WDR5, SPAG5, LASP1, QSOX1, MTHFD1L, LSM14B, RBM14, SF3B3, PABPC1L2A, FBLN1, PRPF38A, HSPD1, TCOF1, F2, RBM39, POSTN, MASP2, PTPN2, HNRNPF, GANAB, MYCBP, CKAP4, SNU13, NUDC, PSMC4, NMU, SRSF2, MKRN2, RPL19, RAB21, PAK2, DDX24, RPL37A, FAM3C, EIF4E, CAP1, RAB13, SUN2, ANXA5, SDF2L1, NONO, RBM17, ACTN4, HSPE1, FN1, SNRPD2, SNRPA, ANXA7, DDX21, SF3B5, AHCY, CCT4, IQGAP1, TSR1, LAMC2, DDX17, BUB3, CDC5L, UQCRH, ANXA3, MAGOH, CROCC, ALYREF, OGDH, PRKDC, TMEM41B, KNG1, RPL13, PFN1, C19orf33, RPS3A, HARS1, RPS12, SSRP1, ADAR, SLC1A5, STMN2, KIF20A, HNRNPU, RPS3, PSMC3, SNRPF, DUSP11, ACLY, RPA3, PCNA, ME2, WARS1, PPP1CA, GTF2F2, TFRC, STOML2, TMSB4X, CDK11A, S100A16, TRIM21, NPNT, S100A9, USP43, METAP1, FEN1, SRPRB, CCT5, CTNNB1, GSTP1, RSRC2, HELZ2, ALDOA, CCT3, DDOST, MYO1C, SF3A1, JUP, USP39, SRSF8, MAP9, BUD31, CPSF2, PGAM1, UPF1, RBM22, PARP1, RCC2, SUB1, ADRM1, YARS1, RPL23, PTPN1, ACAT1, PDIA4, CAPZA2, METTL3, SNX2, METTL15, GEMIN5, GDI1, DYNC1I2, CBLN4, RPL28, GLUL, RBM3, JPT1, AKAP8L, ETFA, ARGLU1, HERC2, NAP1L4, THOC1, PSMD2, ATP5F1C, CDV3, PSMA1, TAF10, FLNA, WTAP, PSMD6, TAF15, MCM7, PNISR, SEC24B, CPSF4, CEP131, SLC25A1, ERLIN1, FKBP1A, SRSF7, CAND1, YWHAQ, DDX18, HP1BP3, CLK3, AHSG, CORO1B, PPHLN1, HNRNPUL1, NKAPD1, S100A4, FKBP4, RP9, RPL24, PRRC2A, ANP32B, TRIP12, CBX1, UBA1, HNRNPK, GSN, TAF4, HSP90AA1, ACIN1, PLEC, SEPTIN9, TUBB4B, PPIL1, RPL10A, FDX1, EEF1D, MED17, RO60, CTTN, RUVBL1, FMR1, MARF1, ENO3, PGAM5, RBBP4, TOP1, ATP5F1B, PFDN6, NCOA5, EIF3A, CASC3, DHX35, SFSWAP, SLC2A1, FABP5, EIF4B, SLC25A22, PFKP, DNAJA3, DDX52, RRP1, NCBP3, PTPMT1, PTBP3, ATP5F1D, DIPK2A, ATAD2, CHD4, LTBP1, EIF3J, RBM25, POM121, AFP, NUMB, MTAP, MYH9, LEMD3, KLHDC4, ATAD3B, TGM3, PPIB, PRPF8, PRKCSH, VPS35, EIF2S1, SRSF1, GEMIN4, YWHAB, DHCR7, PHB1, PRDX3, SACK1B, EEF1E1, NAA10, LRRC47, WDR1, CHERP, RPL3, SRSF6, SUMF2, THBS1, ARHGDIA, DDX39B, PRDX5, NAA15, ZNF326, RPL32, EFTUD2, VTA1, PABPC4, WDR33, RAP1B, EPCAM, FBL, MCMBP, SNRPD3, PRPF40A, ACSL3, DLST, SLC25A5, RPS7, EGFL7, PKP3, ADIRF, RPLP2, CCDC12, HINT1, EDC4, COX6C, CSE1L, LARP4, CSTB, CCT6A, PCMT1, UQCRC2, PTBP2, CTSD, CBX6, OSBPL8, SNRPB2, SLC25A3, TFIP11, PES1, FAM133B, PAXBP1, PSMC2, RPL15, PLP2, ZFR, TJP3, TFB1M, SUGT1, PRPF3, H2BC12, TUBB2B, DCXR, TUBA1B, PQBP1, PPIL3, EIF5B, CANX, U2SURP, DDX5, RFC1, SH3BGRL3, KITLG, RPS15A, XRN2, RPS26, RBM4, CIP2A, TAF8, MRPS2, MTREX, CLUH, DRG1, POLDIP3, SMU1, LMNB2, CSNK2A1, EIF3D, DKK1, CD2BP2, ENO1, MTHFD2, HNRNPM, PSAT1, ZC3H18, HSD17B4, DBN1, TXN, PSMC1, RALYL, BCLAF1, GAPDH, GNL3L, GRN, HNRNPC, TIMM21, STRAP, CTNNBL1, REV1, SEC22B, MAP7D1, CCDC59, HSPA8, EIF3E, DNAJC19, IARS1, DCD, RRBP1, HNRNPH1, RPL13A, SF3A3, SF3A2, RPL23A, NCBP2, MRPS22, XPO1, MAPRE1, MACF1, UBE2O, LGALS1, SLC25A6, NDUFB10, LAP3, WWP1, PDHA1, ATP6V1E1, FRG1, MYO1B, ERH, ACTG1, DDX23, NUDT21, TCP1, SF3B2, ZC3HAV1, TMSB10, CCNK, NIPSNAP1, RUVBL2, RARS1, TUBA1C, H3-4, LUC7L, USH1G, LARP1, ADSS2, RPL35A, ATP5PO, P3H1, H2AC12, NOP9, TUBB1, SRPK2, MIF, GSR, ATXN2, RPL22, RECQL, CNPY2, DHX15, MYO1D, NPM1, SCRN1, EDC3, DDX28, TARDBP, ZNF696, ST13, KPNA3, TES, EMD, MAP7, CPOX, USO1, VCP, AKAP8, SLTM, SACK1F, SNRNP70, EIF3B, EME1, ACO2, APEX1, CCN1, TLN1, TWNK, RPS21, AKR7A2, MOV10, PTMS, EIF2S3, TMPO, ABHD12, CAPG, RPL4, IPO5, SSBP1, ARPC3, DPM1, H2AC6, BRD9, AP3D1, MCM4, NSUN5, TDRD3, MCM3, PRPF4, RPL6, SRSF9, PRCC, CYB5B, RPA2, FAF2, WRN, GNL3, RECQL4, DYNLL1, TAF2, PARP2, PDIA6, CDK9, HSPB1, KPNA1, SEC23A, TF, HMGB1, LTA4H, MAP4, TOR1AIP1, KPNA2, PRDX1, ILF2, RBMX, SAP18, RPS6, UQCRC1, MDK, AHNAK, SCYGR1, RPS9, POP1, RPL12, TPI1, RANBP1, HSPH1, IGF2BP2, KHSRP, PPIG, PCM1, S100A6, DDB1, MRPL4, EMG1, ZC3H14, RTCB, GLUD1, ITGB1, SFN, PTMA, AGO2, ESD, TIA1, CLEC3B, RBM8A, SGTA, NOP14, CAPRIN1, RPS17, SFPQ, CBX3, DCAF13, EIF3C, CDC42, ACTB, GRSF1, CLASP1, PSME3, SREK1IP1, SLC7A5, DNAJB1, DUSP14, S100A8, LUC7L2, DECR1, EPB41L5, TAF1, IGF2BP3, LYSMD1, PRP4K, PHGDH, TOMM20, KNSTRN, SDHA, TAF5, PHF8, RAN, EIF4H, ALDH7A1, TOMM34, NASP, RBX1, SNRPA1, C1QBP, APOE, HSPA1L, HADHA, TUBA4A, BZW1, CAPN1, PLCB3, ANXA4, PLRG1, MRPS34, CFL1, COX4I1, SRRT, RBBP6, RPS23, NUCLEOLIN, ACTA2, BOP1, HNRNPD, YWHAE, RANBP10, BTRC, MCM6, TCF7L2, RANGAP1, RPL7A, GOT1, AK2, LRRFIP1, CPSF6, KRAS, RPSA, CPSF1, RPL8, HNRNPA0, YBX1, HNRNPH3, FARSA, PDCD6IP, DNA2, LRRC59, RPS15, CC2D1A, ERP29, B2M, EI24, CDKN2AIP, PTGR1, SOD1, SAFB, SMN1, RPL21, RBM15, BUD23, GDI2, PPIH, HABP2, PYCR1, ABCD3, P4HB, ZBTB20, ANXA6, USP10, EIF5A, ZCCHC8, RPS4X, ZC3H11A, MICU1, CEP89, DDX20, RPLP0, RPS8, UBA52, TOMM70, TBCA, RPL9, SGPL1, CACYBP, FUBP3, HSD17B10, NELFA, CYC1, HMOX1, RPS5, HBS1L, SIRT7, G3BP1, HSPA6, PUM1, NKRF, CRYZL1, HNRNPAB, HNRNPH2, CYCS, ETFB, TAF13, ZC3H4, TUBB6, GSPT1, ELAVL1, CAPZA1, FKBP2, RPL38, PSMA6, HMGA1, PABPC1, DSP, NXF1, MATR3, FAM120A, TAF9, TFAP4, H1-5, RPS14, LMNA, ETF1, ZRANB2, CUL3, GPATCH8, DHX8, STMN1, NAP1L1, APRT, RPL10, PARK7, PKP1, TXNL4A, FUS, USP5, DSG2, PPM1G, RPL27A, GTF2I, PPP3CA, SNRPD1, COPB2, FARP2, LSM4, TRA2A, CCDC9, PAFAH1B3, TRIM72, RPL31, RAB10, EEF1A1, PPFIBP1, TIMM50, PRMT5, EXOSC3, RBBP7, AKAP17A, TBL2, DPYSL3, SF3B1, PURB, UBAP2L, CTNNA1, ATG9A, LRPPRC, CDC20, HNRNPDL, VAPA, CBLL1, FOXRED1, DYNC1H1, DSG1, MSN, NARS1, FASN, RPS13, TOP3B, TRMT112, TPM4, C11orf98, ATAD3A, ATP5MF, EEF2, ATXN2L, ALKBH5, CLK2, PGK1, ITIH2, NME2, PHLDA2, IMMT, EEF1A2, TIMM29, TSPYL1, DDX46, MTHFD1, PUF60, CUTC, RBP4, ANXA1, RPS11, EHD1, CHTOP, UBR5, DIDO1, HNRNPL, UBE2V2, VARS1, GLG1, PFKM, GART, TXNDC5, MDH1, PAXX, HNRNPUL2, TUBA4B, PRPF31, MRPS9, WDR83, POLR1C, PCBP2, SNRNP200, NOM1, RPA1, DRC1, IK, KARS1, DAZAP1, ARL6IP4, MAGEB2, SEPTIN7, EIF3I, CAD, CIRBP, NDUFB4, NUP62, TRUB1, IMPDH2, DBI, LDHB, RSRC1, PGM1, ARHGEF2, RPS20, HMGA2, DARS1, EEF1G, EIF2S2, SFXN1, RPL18, PSMA5, MRPS26, SNW1, PAK6, CFAP44, CPSF3, SRRM1, EIF4G1, ARMCX3, RPS16, SRPK1, SSR3, ANXA2, LAMA3, KHDRBS1, MCM2, IDH1, CFAP20, G6PD, EEF1B2, SEPTIN2, UBE2M, COPG1, CCT7, MCRIP2, ALDH18A1, EIF3H, XRN1, SRSF11, RPL27, AGK, PSMD7, PDIA3, LLGL2, RBM10, SUPT16H, HIGD1A, XIRP2, MRPS28, DAP3, BANF1, EIF4A1, RPL22L1, PSMB6, SERPINC1, PTBP1, LETM1, THRAP3, DDX47, YBX3, EIF3L, SREK1, EZR, MECR
